Gene lists read by software from the paper's tables and supplementary files (Rummagene). Names were converted to human gene symbols, whatever the organism studied; row order is not kept.

Genes (882): AAMP ABAT ABCA1 ABCA10 ABCA8 ABCB5 ABLIM1 ABLIM3 ACADL ACER2 ACP3 ACSL1 ACSM2B ACTL10 ACTR6 ACY3 ADARB1 ADCY4 ADCY6 ADTRP AGAP2 AGAP6 AGGF1 AHNAK AIFM2 AIMP1 AJUBA AK5 AKAP12 AKR7A3 AKT3 ALDH1A1 ALDH1B1 ALDH4A1 ALK ALS2CL AMOT AMZ1 ANAPC16 ANAPC5 ANGEL2 ANKRD42 ANO5 ANXA4 AP1AR AP1G1 APOD APOH APTX AQP6 AQP7 ARAP1 ARC ARFGAP3 ARHGAP12 ARHGAP22 ARHGAP24 ARHGAP9 ARHGEF15 ARHGEF18 ARL14 ARMC10 ARNT ARPP21 ASB2 ASGR2 ASPM ASPRV1 ATAD3C ATM ATP10B ATP1A4 ATP5MC2 AURKA AURKAIP1 AXDND1 B3GALT1 B3GALT2 B3GAT2 BACH2 BCLAF1 BCS1L BDH1 BDNF BEND4 BHLHE41 BIRC2 BLM BMP1 BMP2 BMP3 BROX BRWD1 BTBD9 BZW2 C16orf78 C1GALT1 C1orf141 C20orf173 C2CD4A CABYR CACNG6 CALU CAMK1 CAMKK1 CAPN2 CAPZB CASP8 CASQ2 CAV2 CBLN1 CBR4 CBY2 CCDC149 CCDC157 CCDC68 CCDC87 CCL3 CCN5 CCT6A CCT8 CCZ1B CD276 CD300LG CD36 CD8A CDC26 CDC42EP2 CDC42EP4 CDC6 CDCA3 CDH12 CDH13 CDH18 CDH23 CDH26 CDH8 CDK12 CDKAL1 CDKL2 CDKN1A CDS1 CELA3B CELF1 CELF4 CEMIP CENPN CENPU CFAP97 CGB2 CGB5 CGB8 CHCHD3 CHEK2 CHMP7 CHORDC1 CHRDL2 CHRFAM7A CHRM2 CHRM3 CHRNA2 CHST15 CIART CIMAP1A CIMIP4 CKAP2 CLDN5 CLEC4C CLIP4 CLK1 CLOCK CMC2 CNGA3 CNGA4 CNTN5 COA4 COA6 COL13A1 COLGALT2 COLQ COMMD6 COQ4 COX8A CPED1 CPNE3 CPNE6 CRB3 CRIPT CSF1 CSNK2A1 CSRP1 CTCFL CTDSP1 CTNNA1 CUL5 CYB561D1 CYP1A1 CYP2C18 CYP4F11 CYP4V2 D2HGDH DAG1 DCAF4L2 DCLK1 DCLRE1B DDAH1 DDR2 DDX10 DDX11 DDX28 DEPDC7 DHRS3 DHRS4L2 DHX32 DHX58 DIABLO DKKL1 DMTN DNAH2 DNAJC15 DNMT1 DOC2A DOCK10 DOLK DPF3 DPP10 DPPA3 DUS4L DYRK1A DYTN ECH1 ECT2 EHBP1 EIF1AX EIF3K EIF4E EIF4E2 EIF4G2 EIF4G3 ELAVL4 ELMO1 EN1 ENC1 ENKD1 ENPEP ENPP5 ENTPD2 EPS8 ERBB2 ERBIN ERVV-2 ESRRG EVI2A EXOG FAAP20 FAM167B FAM222B FAM9A FAN1 FARS2 FBXL7 FBXW10B FBXW4 FCGR3B FEM1C FERMT3 FGD3 FGF18 FGF9 FGFR2 FHIP1A FHL1 FLAD1 FLVCR2 FMN1 FOLR1 FOSB FOXJ3 FRK FSTL5 FTH1 FTL FXYD6 FZD1 GABRA1 GABRA4 GALK2 GALNT2 GALNT6 GARIN2 GARIN3 GART GAS2 GBA3 GBP4 GCNT2 GDNF GEMIN4 GET4 GFRA1 GFRA3 GGA2 GGA3 GGNBP2 GGTLC1 GINS4 GJB6 GJD3 GLRA1 GLRA2 GNL3 GOLGA4 GOLGA5 GOLGA8N GPR15LG GPR161 GPR173 GPR176 GPR68 GPR85 GPR88 GRB7 GRHL3 GRIA2 GRIA4 GRM4 GUCY1A2 GYPC H1-10 H2AC1 HADHA HAND1 HAPLN2 HBEGF HHAT HHIP HMOX2 HNRNPAB HNRNPCL1 HNRNPH3 HOOK2 HROB HSF2 HSPB7 HSPH1 HTR3B ICA1L ICAM1 ICAM2 IFNL4 IFT52 IGSF3 IGSF5 IKZF4 IL10RB IL31RA IL34 IL4I1 IL4R IMPDH2 INCA1 INPP5F INPP5J IQCF3 IQCK IQUB JADE2 JAML JOSD1 JUN KANK1 KASH5 KAT2A KAT6B KCNA3 KCNE4 KCNJ12 KCNJ5 KCNK4 KCNMB3 KCTD1 KCTD10 KCTD11 KCTD15 KCTD18 KDM3A KIF25 KIZ KLF12 KLF4 KLHL15 KLHL25 KLHL9 KNTC1 KPNA1 KRABD5 KRT17 KRT73 KRT8 KRTAP2-3 KRTAP5-4 LAMB1 LAMC1 LASP1 LDHAL6A LDHB LDLRAD4 LGALS9C LGALSL LHX2 LILRB3 LIPM LMO1 LNP1 LPAR5 LPIN1 LRAT LRRC37A3 LSP1 LZTS3 MACF1 MACROH2A2 MAGEC2 MAML2 MAP7D1 MAPDA MARCHF2 MAST4 MBD5 MBNL2 MBOAT2 MCC MCM7 MDGA2 MED15 MED24 MED6 MEF2D MEST MFAP1 MFAP5 MFSD2A MGAT4B MGME1 MIA2 MID2 MIEF1 MIMS1 MIOS MOB1B MOB3B MOV10 MPP7 MPV17 MRFAP1 MS4A14 MTIF2 MUSTN1 MYADM MYH7B MYO18A NAB2 NAF1 NBPF3 NCAPG2 NCAPH NCK2 NCKAP5L NCOA4 NDE1 NDST2 NDUFAF1 NDUFB10 NEUROD6 NFKBIA NGB NKAIN2 NLRP3 NMBR NME8 NOL3 NOP53 NOS1AP NOTCH2 NOVA1 NOX4 NPFFR2 NR1H4 NR2F1 NR3C2 NR5A2 NRG1 NRN1 NRXN1 NRXN3 NUDT1 NUDT16 NUMA1 NUP35 NUP62 NXPE1 OBSL1 OCIAD1 OLFM2 OR2C1 OR2L13 OR7D2 OR9Q2 OS9 OSBPL1A OSTF1 OTULINL OXLD1 PACSIN1 PAPSS2 PAQR7 PARP9 PAX6 PBK PC PCDH15 PCGF2 PCGF5 PCNX4 PDCD10 PDCD4 PDE1C PDE4A PDE4B PDE4D PDE4DIP PDE7B PDGFD PDPR PDXDC1 PDXK PERP PFKL PHETA1 PHF19 PHF21B PHF7 PHYHD1 PIM3 PIPOX PLAGL1 PLD5 PLEKHB2 PLEKHG6 PLEKHH3 PLK2 PLS1 POLA2 POLD2 POLQ POLR1A POLR2I POLR2J3 POM121C POTEC PPARGC1A PPM1A PPM1E PPP2R2A PRAMEF4 PRDM11 PRDX1 PRKACB PRKAG2 PRKCZ PROCA1 PROX1 PRSS33 PRSS35 PRSS54 PSMA5 PSMC3 PSMF1 PTN PTPRZ1 PTTG1 PWWP3B QTRT2 RAB17 RAB29 RAB3IP RABGAP1L RABGGTA RAD18 RAET1L RAF1 RAPGEF4 RARG RASGRF1 RBM46 RBM47 RCOR2 RD3 RD3L REC8 RERE RFNG RFTN2 RFX3 RFXANK RGS3 RHEB RHEBL1 RHEX RHOG RIPOR2 RIPOR3 RLN1 RMP64 RNASE1 RNF128 RNF41 RNH1 ROGDI RPA3 RPL13 RPL17 RPS20 RPS27 RPS5 RPS6KA1 RPS6KC1 RPTOR RREB1 RRM2 RSPO1 RSPRY1 RUMY2 RUNX1 S100A6 S100A7 SACS SALL1 SALL2 SAMD14 SATB1 SATB2 SAYSD1 SBDS SBK1 SCAF4 SCAMP1 SCAMP5 SCGB3A2 SCHIP1 SCN2A SCN9A SDC1 SDE2 SEC23B SEC24C SEMA4B SERINC2 SERPINI1 SFMBT1 SGK3 SH2B1 SH2D5 SH3BP5L SH3GLB1 SHISA9 SHROOM3 SIAH2 SIM2 SIPA1L3 SIRPA SKP1 SLC16A1 SLC17A3 SLC1A2 SLC24A2 SLC25A25 SLC25A36 SLC25A42 SLC25A45 SLC26A1 SLC2A4 SLC35A4 SLC35B2 SLC35B3 SLC38A1 SLC38A10 SLC43A2 SLC4A8 SLC6A12 SLC6A2 SLC9A1 SLC9A9 SLC9D1 SLCO1A2 SLITRK2 SMARCAL1 SMC2 SMG1 SMIM13 SMIM19 SMIM43 SMPD1 SNRK SNRPG SNU13 SNX31 SNX32 SOCS1 SORD SOX18 SPAG9 SPATA22 SPDEF SPINK6 SPRTN SPSB1 SQSTM1 SRC SRGAP3 SRY ST3GAL4 ST6GALNAC3 STAT6 STAU2 STC2 STK38 STXBP6 STYK1 SUCLG1 SULF1 SULT1B1 SUN2 SUPV3L1 SVIL SYNCRIP SYNPO2 SYT4 SYT5 SYTL2 SYTL3 TAB1 TACC2 TAGAP TBC1D31 TBCB TBX20 TCL1A TCP10L TDG TDRD3 TDRD9 TENT5C TEX101 TEX38 TGFB3 TGS1 THAP10 THAP2 THOP1 THRAP3 THSD1 TIAM1 TIAM2 TLK1 TLR5 TM7SF2 TM9SF4 TMEM115 TMEM225B TMEM230 TMEM39A TMEM51 TMEM69 TMEM91 TMUB2 TNFSF13 TNN TNNI2 TNNI3 TNR TOMM6 TP53I3 TPI1 TPSAB1 TPTE TRA2B TREX1 TRIB3 TSC22D2 TSPAN16 TSPAN4 TSR1 TTC19 TTC23 TTC9C TTI2 TUBGCP6 TVP23A TXNDC11 TXNL4B UACA UBB UBC UBE2E2 UBE2J2 UBE2V1 UBIAD1 UBXN1 UCHL3 UGT1A10 UNC5B UNKL UPP1 URB1 USH2A UTS2B UTY VANGL2 VASH2 VCF2 VCX3A VHLL VOPP1 VWA5B1 WDR31 WDR89 WFDC1 WFIKKN2 WSCD1 WSCD2 XAB2 XPO1 YIPF3 YY1AP1 YY2 ZBED2 ZBED5 ZBTB20 ZBTB25 ZBTB38 ZBTB5 ZBTB8A ZC3H14 ZC3HAV1 ZFR ZFYVE1 ZNF114 ZNF121 ZNF165 ZNF174 ZNF202 ZNF227 ZNF23 ZNF235 ZNF254 ZNF260 ZNF275 ZNF280B ZNF285 ZNF304 ZNF322 ZNF331 ZNF333 ZNF337 ZNF33B ZNF365 ZNF394 ZNF410 ZNF441 ZNF470 ZNF540 ZNF559 ZNF575 ZNF607 ZNF658 ZNF669 ZNF689 ZNF717 ZNF772 ZNF830 ZNF91
Column: 41467_2021_24445_MOESM6_ESM.xlsx-4e_Genes_mutated_in_5_UTR-Genes_mutated_in_localized_samples
Caption: prostate cancer in a large patient cohort, we analyzed existing whole-genome sequencing data from 1**4**  Supplementary Data4

Genes (1077): ABCA1 ABHD14B ABHD2 ABI3BP ACP6 ACSS3 ACTBL2 ACVR1 ACVR2A ACYP1 ADAD1 ADAM20 ADAMTS6 ADCY5 ADGRF1 ADGRG1 ADM5 ADPRHL1 AGAP6 AHCY AIDA AKR1B10 ALDOA ALG9 AMD1 AMER3 AMPD2 AMPD3 ANAPC15 ANKRD50 ANKRD65 AP4B1 APBA2 APBB2 APEH APOL3 AQP10 AQP9 ARHGEF11 ARL6 ARMCX4 ARPP21 ARRDC2 ART5 ASB10 ASB2 ASGR1 ASIC2 ASPHD2 ASPRV1 ASRGL1 ATAD2 ATAD3C ATF3 ATG101 ATG16L1 ATL1 ATP13A3 ATP1A2 ATP1B2 ATP2B4 ATP6V0A4 ATPSCKMT ATRAID ATRIP ATXN1 ATXN1L AURKA AXIN2 AZI2 B3GALT5 B9D1 BACE1 BACH1 BAG5 BBOX1 BBS12 BCAP29 BCAT2 BCS1L BDNF BEND3 BEST1 BIRC3 BIRC7 BLVRB BOC BOLA1 BOLL BPI BRD1 BSG BTBD16 BTBD7 BTD BTNL9 BYSL C11orf24 C11orf87 C12orf76 C17orf67 C19orf18 C1QC C1QL3 C1QTNF1 C21orf58 C22orf39 C2orf66 C2orf80 C5orf52 CA14 CABCOCO1 CABP5 CACNB2 CAPRIN2 CAPZB CASKIN2 CASP12 CASQ2 CATSPERQ CBLN3 CBLN4 CBX1 CBX3 CBX5 CCDC126 CCDC141 CCDC17 CCDC174 CCDC28B CCDC3 CCDC33 CCDC92 CCL11 CCL2 CCL8 CCNL1 CCNY CCR7 CCT6B CD1E CD300A CD36 CD4 CD6 CD8A CDC25C CDC7 CDH18 CDH2 CDH23 CDH26 CDH8 CDIN1 CDKL1 CELF4 CGA CGB1 CGB8 CHI3L1 CHL1 CHN2 CHRFAM7A CHRM2 CHRNA9 CHST5 CILK1 CIMAP1A CIMAP3 CIT CKS2 CLCA1 CLCC1 CLDN14 CLDN15 CLDND1 CLEC18A CLEC2A CLEC4D CLPTM1 CLRN3 CLVS2 CNMD CNOT10 CNTN2 CNTN5 COG5 COL10A1 COL13A1 COL1A2 COL21A1 COL26A1 COL6A5 COLQ COMT COPS8 CORT COX7B2 COXFA4L2 CPM CPT1C CRH CRIP2 CRMP1 CRTC2 CRYAB CSF3R CSGALNACT1 CSNK1G2 CSTF1 CTBP2 CTDSP2 CUEDC1 CUL5 CUTA CUX1 CYP2A7 DAG1 DAPK1 DCAF5 DCAF6 DCAKD DCLK3 DCLRE1C DCTN4 DDIT3 DDX11 DDX46 DEDD2 DEFB123 DENND2B DFFA DFFB DGLUCY DHRS4L2 DHRS9 DKK2 DLC1 DNAH9 DNAJC15 DNAJC6 DNHD1 DPAGT1 DPP6 DPYSL2 DPYSL3 DRC2 DRC5 DUOX2 DUSP16 DYNC2H1 ECD ECE1 ECT2 EFTUD2 EHHADH EIF1 EIF1AX EIF4EBP3 EIF6 ELF2 ELK4 ELMO1 ENC1 ENO1 ENPEP EOMES ERBB3 ERBIN ERMAP ESRRB ETAA1 ETFDH ETV1 EVI2A EXOC3L1 EXOC3L2 EYA1 EYA4 FAM114A2 FAM133A FAM13C FAM174A FAM180A FAM185A FAM53C FAM9A FANK1 FBXL7 FBXO43 FCGR3B FDFT1 FDPS FEZF2 FGD2 FGF1 FGF12 FGF7 FGF9 FHIP1A FIG4 FLRT3 FOS FOXD4L1 FOXJ2 FOXL2NB FOXO3 FOXR2 FRYL FXR1 G3BP1 GABRA1 GABRA2 GABRA5 GALNT13 GALNT2 GALNT9 GARIN2 GATA3 GBF1 GC GCNT3 GCSAML GFI1B GGT1 GHITM GIMAP7 GIMAP8 GINS4 GJA1 GJC1 GLRA1 GLRA3 GLYCTK GMPPA GNGT2 GORASP1 GPA33 GPATCH4 GPBP1 GPC2 GPC6 GPHB5 GPR107 GPR132 GPR137 GPR161 GPR171 GPR85 GPRASP3 GRAP2 GRHL3 GRIA1 GRIK1 GRIK4 GRM1 GRM8 GSDMC GSDMD GSE1 GSPT1 GTF2F1 GYPC H1-1 H2AC6 H2AC8 H2BC21 HDAC4 HDAC9 HELT HELZ2 HEXIM1 HEXIM2 HGFAC HHIP HIPK3 HIVEP2 HK3 HM13 HMG20A HMGCS1 HMGCS2 HNRNPCL1 HOPX HOXB8 HOXC4 HOXD3 HRC HRH2 HSD17B14 HSF2BP HSPBP1 HTR1A HTR1E HTR6 HYAL2 ICOS ID3 IFIT3 IFT57 IGF1 IGSF3 IL18BP IL18RAP IL1A IL1R1 IL25 IL2RA IL4I1 IL6R IMMP1L IMPA1 ING1 INSRR INTS6 INTS9 IQCK IQUB IRAK3 IRF3 ISLR2 ITGAX ITM2C JAG1 JMJD6 JTB JUN KANK3 KATNAL2 KCNA1 KCNA5 KCNAB1 KCNC2 KCNH7 KCNIP4 KCNJ10 KCNJ15 KCNMB3 KCNN3 KCNS1 KDM2A KDM2B KDM4C KDM5A KDM5D KHDC4 KIAA0825 KIAA1217 KIF18A KIF27 KIF3A KIF9 KIR2DL3 KLHDC8A KLHL12 KLHL3 KLHL5 KLK14 KMT5C KRABD2 KRT1 KRT23 KRT77 KRT9 KRTAP4-12 LAG3 LAMB3 LANCL1 LARGE1 LAT LAT2 LCE1B LCE2B LCE5A LDAF1 LDB1 LDHAL6A LDLR LDLRAD4 LEF1 LGALS9C LGI4 LHX8 LHX9 LILRA2 LIM2 LINGO2 LMAN1 LMNB1 LMO3 LMOD3 LNP1 LRFN5 LRGUK LRRC10 LRRC25 LRRC49 LRRC56 LRRN2 LRRN3 LRRN4 LRRTM1 LRTM2 LSR LTB4R LUM LYPD4 LYPD5 LYRM1 M1AP MAB21L3 MACROH2A2 MAGEA10 MAGEA11 MAGEA2 MAGEA4 MAGEC3 MAGED2 MANEA MAP10 MAP1LC3B2 MAP2 MAP2K3 MAPK7 MARCHF3 MARCHF6 MARF1 MAT1A MBIP MBLAC1 MCTP1 MDGA2 MDH1 MECOM MEGF10 MEGF8 MEN1 MEOX2 METTL22 MFAP1 MFAP3 MFAP5 MINDY1 MKKS MLF1 MLLT3 MMUT MNDA MOB3A MOB3B MOCS2 MOSPD2 MPG MPHOSPH8 MPP7 MPPED1 MRC2 MROH2B MRPS11 MRPS12 MS4A12 MS4A13 MSANTD4 MST1 MTMR6 MTR MTRFR MTUS1 MTX1 MUC20 MUTYH MYC MYF5 MYL4 MYLK NABP1 NAF1 NAT10 NAT8 NBPF1 NCAM2 NCOA7 NDP NDST1 NEBL NEFM NES NETO1 NEUROD4 NEUROG2 NFIB NGLY1 NHLRC4 NIP7 NIPSNAP3B NKRF NLGN1 NLRC4 NLRP11 NLRP12 NME7 NMRAL1 NOL8 NOP58 NOTCH2 NOX3 NOXO1 NPW NPY1R NR1H4 NR1I3 NR2C2 NR4A1 NR5A2 NRG1 NRP2 NSUN7 NTM NUBPL NUDCD1 NUDT6 NUP42 NUP62CL NYAP1 NYX OCLN ODC1 OLFML2A OLIG3 OPALIN OPRM1 OR2L13 OR4A5 OR51E2 ORC2 ORMDL3 OS9 OSBPL10 OSCAR OST4 OTP OTUD4 OTUD6B OXNAD1 OXR1 P2RX1 P2RY10 P2RY6 PAFAH1B3 PAMR1 PAPPA2 PAPSS2 PAQR5 PARVG PBX1 PCBP2 PCDH17 PCDH7 PCDHB2 PCED1A PCF11 PCSK7 PDCD11 PDCD6 PDCL2 PDE1C PDE4D PDE7B PDHA2 PDK2 PDZRN4 PEG10 PES1 PEX5 PEX5L PEX7 PFKFB3 PGK1 PGLYRP3 PGLYRP4 PHACTR3 PHB1 PHF21A PHPT1 PINLYP PISD PKD2L1 PKNOX2 PLAG1 PLAGL1 PLCD4 PLEKHG5 PLEKHM3 PLVAP PLXNA4 PNMA1 PNPLA4 POLG POLR2H POLR3H POM121 PORCN POT1 PPFIA4 PPIG PPME1 PPP1R12B PPP1R13L PPP1R17 PPP1R42 PPP2R2B PRAME PRAMEF1 PRDM8 PRELID2 PRKCE PRKCSH PRMT7 PROX1 PRPF39 PRPF4 PRPSAP2 PRR15 PRR19 PRR32 PRR5 PRRX1 PRSS3 PRSS33 PRSS54 PSMB2 PSPH PTAFR PTBP1 PTGES3 PTP4A2 PTPMT1 PTPN3 PTPN7 PTPRA PTPRN PTPRZ1 PXT1 R3HCC1L RAB17 RABGAP1L RACGAP1 RAP1GAP2 RAPGEF3 RAPGEF4 RARG RASL11A RAX RBFOX1 RBKS RBL1 RBM3 RBMX RCAN1 RCBTB2 RCC2 RCVRN RELL2 RFESD RFX1 RGS22 RGS8 RHEX RHOH RIMBP2 RIMS2 RIN2 RIPOR2 RLBP1 RNASE7 RNASEH1 RNF103 RNF13 RNF152 RNF19A RNF220 RNF41 RNF43 RPL10L RPL18A RPS4X RPS6 RRAGB RS1 RTL9 RTN4IP1 RUNX1 RWDD1 RXRG S100A10 S100A12 SACK1A SAXO1 SCAMP3 SCAND3 SCAPER SCGN SCN8A SCP2 SDF2 SDHAF3 SEC23B SEMA3A SEMA6B SERPINA10 SERPINB4 SERPINB8 SERPINI2 SESN2 SETD4 SF3B4 SFPQ SFT2D3 SFXN3 SGCD SGCZ SGMS2 SH2B1 SH2D1A SH2D4B SIGLEC7 SIX4 SIX5 SKAP2 SKIDA1 SLA SLC10A2 SLC11A1 SLC16A1 SLC17A2 SLC17A6 SLC1A2 SLC25A27 SLC25A31 SLC2A14 SLC35A4 SLC37A1 SLC39A11 SLC41A3 SLC5A7 SLC67A1 SLC6A15 SLC6A5 SLC7A7 SLC7A8 SLC8A3 SLCO1B3 SLITRK1 SLX4 SMARCA2 SMARCAL1 SMCR8 SMIM12 SMIM15 SMIM9 SNAI2 SNRPC SNRPE SNTG1 SNX32 SOCS2 SOD3 SORBS2 SOST SOX30 SP6 SPACA3 SPAG17 SPAM1 SPATA12 SPATA6L SPATC1L SPDYE4 SPMIP4 SPN SPOPL SPRR3 SPRY4 SPTSSB SPX SRP68 SRSF7 SSX3 ST13 ST3GAL1 ST3GAL2 ST3GAL6 ST8SIA1 STC2 STING1 STK31 STRA6 STRAP STT3A STXBP6 STYK1 SUCLG1 SULT1A2 SUSD4 SV2B SVEP1 SVIL SYBU SYNPR TAB3 TACSTD2 TAF1D TAF1L TAF2 TAFA4 TANGO2 TARS1 TASOR2 TBC1D3C TBPL1 TBX20 TBX5 TCF24 TCF4 TCF7L2 TCIRG1 TCL1B TDG TEK TEKT5 TENT4A TENT5D TES TEX13B TFAP2A TFPI TFPI2 THADA THBS3 THSD4 TIMM8A TKTL2 TLR5 TMCO1 TMEM125 TMEM132B TMEM132D TMEM263 TMEM268 TMEM59 TMEM74B TMEM8B TMEM98 TMF1 TNFSF13B TNNI1 TOE1 TOMM34 TOMM40L TOMM70 TOP1MT TP53I11 TP63 TP73 TPRA1 TPSAB1 TRAF3IP2 TRAF3IP3 TRH TRIB1 TRIL TRIM2 TRIM25 TRIM48 TRIM50 TRIM9 TRMT1 TRMT6 TRPC5 TRPC6 TRPM1 TRPS1 TRPV1 TSEN2 TSHZ1 TSHZ2 TSLP TSSK6 TTC24 TUBA3C TUBGCP6 TULP4 TXNDC16 UBC UBE2Q2 UBE2S UBE2T UBL3 UBQLN3 UCP2 UMODL1 UNC5D UROD USF1 USP19 USP29 USP37 USP44 USP50 USP53 USP6 USP9Y VGLL4 VHLL VPS13B VRK2 VWA5A WASL WDCP WDR47 WDR64 WNT2B XPC XPNPEP2 ZBED8 ZBTB18 ZBTB20 ZC3H11D ZC3H15 ZC3H18 ZCCHC8 ZDHHC5 ZFAND2A ZFAND6 ZFP36L1 ZFYVE27 ZFYVE28 ZHX2 ZIC1 ZIC4 ZNF10 ZNF146 ZNF174 ZNF177 ZNF181 ZNF202 ZNF208 ZNF226 ZNF23 ZNF230 ZNF260 ZNF264 ZNF286A ZNF366 ZNF41 ZNF454 ZNF512 ZNF518A ZNF518B ZNF529 ZNF540 ZNF559-ZNF177 ZNF562 ZNF568 ZNF596 ZNF646 ZNF671 ZNF691 ZNF692 ZNF707 ZNF717 ZNF790 ZNF814 ZNF83 ZNF875 ZSCAN1 ZSCAN4
Column: 41467_2021_24445_MOESM6_ESM.xlsx-4e_Genes_mutated_in_5_UTR-Genes_mutated_in_metastatic_samples
Caption: prostate cancer in a large patient cohort, we analyzed existing whole-genome sequencing data from 1**4**  Supplementary Data4

Genes (40): AGAP6 CASQ2 CELF4 CGB5 CHRFAM7A CHRNA2 COA6 DAG1 DDX11 EVI2A FANK1 FGF9 FHIP1A FTH1 GPR161 IKZF4 IQUB KCNJ5 LPAR5 MECOM MPP7 NBPF1 NEUROD4 NOTCH2 PAPSS2 PDPR PHF21A POTEC PRKACB PROX1 PTPRZ1 RHEB RIN2 SIX5 SMG1 TBC1D3C TDG TMEM125 TPSAB1 VHLL
Column: 41467_2021_24445_MOESM6_ESM.xlsx-4g_Recurrent_5_UTR_mutations-Gene_refGene
Caption: prostate cancer in a large patient cohort, we analyzed existing whole-genome sequencing data from 1**4**  Supplementary Data4

Genes (78): A1CF ANKHD1 CELF4 CELF5 CELF6 CNOT4 CPEB2 CPEB4 DAZAP1 ENOX1 ESRP2 FMR1 FUS FXR1 FXR2 G3BP2 HNRNPA1 HNRNPA1L2 HNRNPA2B1 HNRNPC HNRNPCL1 HNRNPH2 HNRNPK HNRNPL HNRNPLL IGF2BP2 IGF2BP3 KHDRBS1 KHDRBS2 KHDRBS3 LIN28A MATR3 MBNL1 MSI1 PABPC1 PABPC3 PABPC4 PABPC5 PABPN1 PCBP1 PCBP2 PPRC1 PTBP1 QKI RALY RBFOX1 RBM24 RBM28 RBM3 RBM4 RBM41 RBM42 RBM45 RBM46 RBM5 RBM6 RBM8A RBMS1 RBMS3 SAMD4A SART3 SFPQ SNRNP70 SNRPA SRSF1 SRSF10 SRSF2 SRSF7 SRSF9 TARDBP TIA1 U2AF2 YBX1 YBX2 ZC3H10 ZC3H14 ZCRB1 ZNF638
Column: 41467_2021_24445_MOESM7_ESM.xlsx-5b_Hughes_dataset-Gene_name
Caption: 478 alterations similarly affected known RNA-binding protein sites (Fig. 2d, e and Supplementary Data **5a, b**)  Supplementary Data 5

Genes (324): ABCA1 ACER2 AGAP6 AKT3 ALDH1A1 ALDH1B1 ALK AMD1 ANAPC5 ARAP1 ARNT ARPP21 ASB2 ASPM ASPRV1 ATAD3C ATM ATXN1 AURKA BCS1L BDNF BEND4 BIRC2 BIRC3 BLM C1QL3 CALU CAPZB CASP8 CASQ2 CAV2 CCDC28B CD36 CD8A CDH12 CDH18 CDH23 CDH26 CDH8 CDKAL1 CDKL1 CDKN1A CELF4 CEMIP CGB5 CGB8 CHEK2 CHRFAM7A CHRM2 CHRNA2 CHST5 CIMAP1A CKS2 CNTN5 COA6 COL13A1 COLGALT2 COLQ COMT COX7C CRYAB CSF3R CTNNA1 CUL5 DAG1 DCAF5 DCAF6 DCT DDIT3 DDX10 DDX11 DENND2B DHRS4L2 DNAJC15 ECT2 EIF1 EIF1AX EIF4E EIF4EBP3 ELK4 ELMO1 EN1 ENC1 ENO1 ENPEP ERBB2 ERBB3 ETV1 EVI2A FAM9A FANK1 FBXL7 FCGR3B FDPS FGF1 FGF7 FGF9 FGFR2 FHIP1A FOLR1 FOS FOSB FOXJ2 FOXO3 FTH1 GABRA1 GALNT2 GALNT9 GARIN2 GATA3 GCNT3 GGT1 GINS4 GLRA1 GOLGA5 GPA33 GPR137 GPR161 GPR85 GRHL3 GYPC HEXIM1 HHIP HNRNPCL1 HNRNPH3 HOXB8 HOXD3 IGSF3 IKZF4 IL18RAP IL34 IL4I1 IQCK IQUB JUN KCNA1 KCNC2 KCNJ15 KCNJ5 KCNMB3 KDM4C KDM5A KIF3A KLHDC8A LASP1 LDHAL6A LDLRAD4 LGALS9C LHX6 LMO1 LNP1 LPAR5 LRFN5 LRRC56 MAB21L3 MACROH2A2 MAML2 MAPDA MAST4 MAT1A MDGA2 MECOM MEIS2 MEN1 METTL22 MFAP1 MFAP5 MLF1 MLLT3 MOB3B MPP7 MRC2 MROH2B MUTYH MYC MYO18A NAF1 NBPF1 NCOA4 NES NEUROD4 NFIA NFIB NFKBIA NOS1AP NOTCH2 NR1H4 NR5A2 NRG1 NRN1 NUMA1 OCIAD1 OLIG3 OR2L13 OS9 OSTF1 PAPSS2 PAX6 PBK PBX1 PCSK7 PDE1C PDE4D PDE4DIP PDE7B PDGFD PDHA2 PDPR PHF21A PIM3 PISD PLAG1 PLAGL1 POM121 POTEC PPME1 PRAME PRAMEF1 PRKACB PRKAG2 PROX1 PRRX1 PRSS3 PRSS33 PRSS54 PSMB2 PTGES3 PTPN7 PTPRZ1 R3HCC1L RAB17 RABGAP1L RAF1 RALYL RAPGEF4 RARG RBFOX1 RBKS RBMX RCAN1 RHEB RHEX RHOH RIN2 RNF13 RNF41 RPS6 RPTOR RREB1 RRM2 RUNX1 SBDS SEC23B SERPINA10 SESN2 SFPQ SH2B1 SIX5 SKIDA1 SLC16A1 SLC1A2 SLC2A14 SLC35A4 SMARCAL1 SMG1 SMIM43 SNX32 SOCS1 SPDEF SRC SRGAP3 STC2 STXBP6 STYK1 SUCLG1 SULT1A2 SVIL SYNPR TAF1D TAF1L TARS1 TBX20 TCL1A TDG TGFB3 THRAP3 THSD4 TLR5 TM7SF2 TMEM125 TMEM8B TP63 TP73 TPSAB1 TPTE TRIM2 TRPS1 TSEN2 TSHZ2 TSLP TTI2 TUBGCP6 TULP4 UBB UBC UBE2J2 USP6 UTS2B VGLL4 VHLL XPC ZIC1 ZNF174 ZNF202 ZNF23 ZNF235 ZNF254 ZNF260 ZNF331 ZNF470 ZNF540 ZNF658 ZNF717 ZSCAN1
Column: 41467_2021_24445_MOESM8_ESM.xlsx-6a_5_UTR_sequences-Gene_name
Caption: three or more ribosomes were isolated and sequenced (Supplementary Fig. 7b and Supplementary Data **6b**)  Supplementary Data 6

Paper: PMC8270899 (part 2 of 2)
